Paper: PMC8764128
Gene lists read by software from the paper's tables and supplementary files (Rummagene). Names were converted to human gene symbols, whatever the organism studied; row order is not kept.

Column: Table1.XLSX-Sheet1-gene_name; Table1.XLSX-Sheet1-gene_id
Caption: Click here for additional data file
Genes (93): ACTA2 ACTN1 ADAM12 ADAMTS12 ADAMTS2 ADAMTS4 AEBP1 AMIGO2 ANGPTL2 ANTXR1 ANTXR2 BGN BICC1 CALD1 CAVIN1 CCN1 CCN2 CCN4 CDH11 CHSY3 CLMP COL10A1 COL11A1 COL12A1 COL1A1 COL1A2 COL3A1 COL4A1 COL4A2 COL5A1 COL5A2 COL6A1 COL6A2 COL6A3 COL8A1 DACT1 DDR2 DKK3 EDNRA FAP FBN1 FILIP1L FN1 FNDC1 FSTL1 GLT8D2 GREM1 HTRA1 HTRA3 IGFBP7 ITGA11 ITGA5 LAMA4 LGALS1 LHFPL6 LOXL2 LRRC32 LTBP2 MICAL2 MMP14 MMP2 MSRB3 NID1 NID2 NOX4 NTM OLFML2B P4HA3 PDGFB PDGFRB PLPP4 POSTN PRSS23 RECK RGS4 RTN4 SAMD4A SERPINE1 SGIP1 SPARC SPOCK1 ST6GALNAC5 SUGCT SULF1 TAGLN THBS1 THBS2 TIMP2 TIMP3 TNFAIP6 VCAN VEGFC ZNF469
